Paper: PMC8622288
Gene lists read by software from the paper's tables and supplementary files (Rummagene). Names were converted to human gene symbols, whatever the organism studied; row order is not kept.

Column: ijms-22-12389.nxml--Gene_Name
Caption: between MMP2 and MMP9 expression and related immunological markers in colon cancer by TIMER (**Table 5**)  Correlation analysis between MMP2 and MMP9 expression and related genes and markers of infiltrating immune cells using the TIMER database. None, correlation without adjustment; purity, correlation adjusted by purity. r, the categorized Pearson’s correlation coefficient, was scored as follows: (---), r from −1.0 to −0.5, strong negative association; (--), −0.5 to −0.3, weak negative association; (-), −0.3 to 0.1, little association. (+), +0.1 to 0.3, little association; (++) +0.3 to +0.5, weak positive association; (+++), +0.5 to +1.0, strong positive association. p-value indicates statistical significanceMarkersCD8A(+)(++)CD3ECD79A(+++)CSF1RCD68IRF5VSIG4(-)ITGAMKIR3DL1HLA-DPA1STAT1STAT6BCL6IL17ASTAT5BLAG3IL18BPC8G
Genes (23): MMP13, MMP19, MMP2, MMP25, MMP17, MMP24, MMP12, MMP3, MMP14, MMP28, MMP27, MMP15, MMP7, MMP8, MMP11, MMP20, MMP16, MMP21, MMP10, MMP1, MMP23B, MMP26, MMP9

Column: ijms-22-12389.nxml--Unnamed_0
Genes (53): TBX21, CCR8, MBL2, C2, CTLA4, CD8B, CD19, HAVCR2, KIR3DL2, STAT5A, C1S, STAT3, KIR2DL3, HLA-DQB1, ITGAX, CD3D, CD14, CD86, TNF, IL13, FOXP3, NRP1, MASP2, STIM1, C5, KIR2DL4, CD163, PSAP, GPSM3, PTGES2, TGFB1, C3, CD1C, CCL2, MS4A4A, GATA3, PTGS2, PDCD1, CFD, NOS2, IFNG, GZMB, KIR3DL3, KIR2DL1, HLA-DPB1, CD2, HLA-DRA, FERMT3, KIR2DS4, CCR7, CEACAM8, IL10, STAT4

Column: ijms-22-12389.nxml--Unnamed_1
Genes (18): LAG3, CSF1R, STAT1, HLA-DPA1, ITGAM, IRF5, IL17A, STAT5B, KIR3DL1, CD79A, STAT6, BCL6, VSIG4, CD68, IL18BP, CD3E, C8G, CD8A
